Paper: PMC12744936
Gene lists read by software from the paper's tables and supplementary files (Rummagene). Names were converted to human gene symbols, whatever the organism studied; row order is not kept.

Column: JMD2-67-e70053.nxml-TABLE_1-Genetic_diagnosis; JMD2-67-e70053.nxml-TABLE_3-Genetic_diagnosis; JMD2-67-e70053.nxml-TABLE_4-Genetic_diagnosis
Genes (11): AP4M1 ATP1A3 BSCL2 HERC1 KIF1A NLGN3 NPC1 PACS1 STXBP1 TANGO2 VPS13B

Column: JMD2-67-e70053.nxml-TABLE_2-Gene
Genes (12): AP4M1 ATP1A3 BSCL2 HERC1 KIF1A NLGN3 NPC1 PACS1 RAB3GAP1 STXBP1 TANGO2 VPS13B
